Paper: PMC8958796
Gene lists read by software from the paper's tables and supplementary files (Rummagene). Names were converted to human gene symbols, whatever the organism studied; row order is not kept.

Column: nihms-1787234.nxml--Unnamed_0
Caption: was 0.36% ± 0.78%. Probes and Primers that targeted the specific gene sequences in **Table 1**  Probes and primers used for real-time reverse transcription quantitative PCRReferenceACTBRPS18GAPDHMitophagyPINK1PARK2BNIP3BNIP3LBiogenesisPGC-1αNRF1NRF2TFAMERRαVEGF
Genes (10): BNIP3L GAPDH VEGFA NRF1 ACTB PINK1 PRKN TFAM BNIP3 RPS18
